Paper: PMC13652964
Gene lists read by software from the paper's tables and supplementary files (Rummagene). Names were converted to human gene symbols, whatever the organism studied; row order is not kept.

Column: v1.xml-Table_1-Interactor
Genes (25): YWHAH, ABI2, NCKIPSD, ACTB, YWHAZ, NCK2, NHSL3, YWHAE, YWHAQ, CYFIP2, YWHAG, KRAS, CYFIP1, SHANK1, RAC1, BAIAP2L1, WASF2, ATN1, EGFR, CDC42, YWHAB, NCKAP1, EPS8, WASF1, ABI1
